Paper: PMC13773012 (part 1 of 4)
Source: Rummagene, which extracts columns of genes from supplementary tables. Genes are given as human symbols even where the study used another organism, and not in the table's order.

Column: NIHMS2219863-supplement-3.xlsx-12_DPI_TNK_MesLN-gene
Genes (1657): AAK1 ABCC5 ABCF1 ABCF2 ABCG1 ABCG2 ABI2 ABITRAM ABTB1 ACAP2 ACP1 ACSL5 ACTG1 ACTN1 ACTR3 ADAM10 ADAM12 ADAM19 ADAM23 ADAP1 ADARB1 ADD3 ADGRB3 ADGRE1 ADIRF AFF1 AFF3 AFG2A AGO1 AGRN AGTRAP AHCY AHI1 AIFM1 AIFM2 AIMP2 AIRE AK6 AKAP10 AKAP13 AKAP9 AKT3 ALOX5 ALYREF AMMECR1 AMPH ANAPC11 ANAPC13 ANAPC15 ANGEL1 ANKH ANKRD12 ANKRD44 ANLN ANP32B ANP32E ANTXR2 ANXA2 AP1S1 AP2S1 AP4M1 APBB1 APBB2 APOBEC3B APOBEC3C APOBEC3D APOBEC3G APOBEC3H APOL2 APOL6 APP APPL2 APRT ARF6 ARFGEF1 ARGLU1 ARHGAP11A ARHGAP12 ARHGAP19 ARHGAP45 ARHGAP9 ARHGDIA ARHGEF1 ARHGEF39 ARID4B ARIH1 ARL11 ARL3 ARL6IP1 ARMC2 ARNT ARPC3 ARPC5 ARPC5L ASAP1 ASF1B ASH1L ASPM ATAD1 ATAD2 ATAD2B ATAD5 ATF7IP ATG3 ATG9A ATOSA ATOSB ATOX1 ATP1B3 ATP5F1B ATP5F1C ATP5F1D ATP5IF1 ATP5MC1 ATP5MF ATP5MG ATP5MK ATP5PD ATP6V0A1 ATP6V0B ATP6V1D ATP6V1F ATP9B ATXN10 ATXN2 AURKA AURKB AVL9 BAG2 BAG4 BAK1 BANF1 BARD1 BATF3 BBIP1 BCAS4 BCAT1 BCCIP BCL11A BCL2 BCL2L12 BCL2L14 BCL3 BCS1L BHLHE40 BICRAL BID BIRC5 BLK BLOC1S2 BLTP1 BLVRB BMAL1 BOLA1 BOLA2B BOLA3 BRAF BRCA1 BRCA2 BRI3BP BRWD3 BST2 BTBD6 BTD BTG1 BTLA BUB1 BUB1B C1D C1GALT1C1 C1QBP CA9 CACYBP CALM2 CALM3 CALR CAMK1D CAMK2D CAMP CAPN2 CAPN7 CAPZA1 CARD11 CARD16 CARS1 CBX5 CC2D2B CCDC167 CCDC25 CCL3 CCL4L1 CCL5 CCM2 CCNA2 CCNB1 CCNB2 CCNE1 CCNE2 CCNF CCNI CCR2 CCR4 CCR5 CCR6 CCT2 CCT4 CCT7 CCT8 CD101 CD177 CD200 CD2AP CD33 CD4 CD44 CD46 CD5 CD6 CD70 CD82 CDA CDC123 CDC20 CDC26 CDC45 CDC6 CDCA2 CDCA3 CDCA5 CDCA7 CDCA8 CDK1 CDK13 CDK17 CDK2AP1 CDK6 CDKN1B CDKN2B CDKN2D CDKN3 CDON CDT1 CDV3 CEBPZOS CENPA CENPE CENPF CENPH CENPM CENPN CENPO CENPP CENPU CENPW CENPX CEP170 CEP55 CERS6 CETP CFAP210 CFL1 CFP CGAS CHAC2 CHAF1A CHCHD2 CHCHD5 CHD1 CHD2 CHEK1 CHMP2A CHMP5 CHRM3 CHST15 CHTF18 CIAO2A CIAPIN1 CIB1 CISD1 CISD2 CISD3 CIT CKAP2L CKS1B CKS2 CLK1 CLK3 CLK4 CLPP CLSPN CLTA CMA1 CMC2 CMPK1 CNIH1 CNOT4 CNP CNTNAP2 COA3 COA4 COG5 COL1A2 COL5A3 COMMD1 COMMD2 COMTD1 COPE COPS3 COPS4 COQ2 COQ9 COTL1 COX14 COX17 COX20 COX5A COX6B1 COX7B COX8A COXFA4 CPOX CPSF2 CR2 CRAMP1 CREBBP CRELD2 CRIM1 CRISP3 CRKL CRY1 CRY2 CSMD1 CSPP1 CST7 CTSH CTTN CUL1 CUL4A CXCL10 CXCL8 CXCL9 CXCR3 CXCR5 CYB5B CYC1 CYFIP2 CYTH1 D2HGDH DBI DCLRE1A DCPS DCTN3 DCTPP1 DCUN1D5 DDA1 DDX39A DDX60 DDX60L DECR1 DEPDC1 DEPDC1B DERA DERL1 DHCR24 DHFR DHRS12 DHRS3 DHX58 DIAPH3 DIP2A DIP2C DLD DLGAP5 DMAC1 DMAC2 DMTF1 DMXL1 DNAI3 DNAJB9 DNAJC9 DNM3 DNMT1 DNPH1 DOCK10 DOCK8 DOK5 DPM2 DPP3 DPYD DRG1 DSCAML1 DSCC1 DSTYK DTD1 DTD2 DTL DTYMK DUSP1 DUSP6 DUT DYNC2I2 DYNLL1 E2F1 E2F2 E2F7 E2F8 EBNA1BP2 EBP EBPL ECD ECT2 EDRF1 EED EEF1A1 EEF1AKMT4 EEF1E1 EEF1G EEF2 EFCAB5 EHBP1 EHMT1 EIF1AX EIF2AK2 EIF2AK3 EIF2AK4 EIF4A1 EIF4B EIF4EBP1 EIF4EBP2 EIF6 ELAVL1 ELOC ELOF1 EMC2 EMC3 EMC9 EMG1 ENO1 ENY2 EP400 EPAS1 EPB41 EPC2 EPHB6 EPM2AIP1 EPS15L1 EPSTI1 ERBIN ERC1 ERCC6L ERGIC2 ERH ERMARD ERO1A ERO1B ERP29 ESCO1 ESCO2 ESD ETV7 EVI2B EWSR1 EXO1 EXOC2 EXOC4 EXOC6 EXOSC4 EXOSC5 EXOSC8 EXT2 EYA4 EZH2 FABP5 FADS1 FAM111B FAM117B FAM120AOS FAM120B FAM135A FAM13A FAM13B FAM162A FAM216B FAM89B FANCA FANCB FANCI FANCL FAR1 FARSB FAXDC2 FBL FBXL17 FBXL20 FBXO25 FBXO5 FBXO6 FBXW8 FCGR2A FCGR2B FCMR FDPS FDXR FEN1 FGD3 FGFBP2 FHIP2A FHL1 FHL2 FIBP FKBP11 FKBP1A FKBP3 FLYWCH2 FMNL3 FNBP1 FNIP1 FOXJ2 FOXM1 FOXN3 FOXO1 FOXP1 FRY FRYL FTO GADD45G GADD45GIP1 GALNT6 GALT GAPDH GAR1 GARRE1 GATA3 GATAD2B GBP3 GCA GCSH GDE1 GIMAP2 GIMAP4 GINS1 GINS2 GINS4 GLG1 GLIPR2 GLRX2 GLRX3 GLRX5 GMNN GMPPB GNAQ GNG4 GNG5 GNGT2 GNLY GNS GOLGA4 GOLIM4 GOLM2 GON7 GPC2 GPHN GPR137B GPR35 GPT2 GPX1 GRAP GRAP2 GSDMA GSK3B GSTM3 GSTM4 GSTP1 GTF2A2 GTF2H5 GTF3C6 GTSE1 GUK1 GYG1 GYPC GZMA GZMB GZMH GZMK H2AC7 H2AJ H2AX H2AZ1 H3C4 HACD4 HASPIN HAT1 HAUS4 HAVCR2 HAX1 HBQ1 HCRT HDAC5 HDAC7 HDDC3 HDGF HEATR3 HECW2 HELLS HERC3 HERC5 HERC6 HIGD1A HIKESHI HINT2 HIPK2 HIPK3 HIRIP3 HIVEP1 HJURP HMBOX1 HMBS HMGB1 HMGB2 HMGB3 HMGN2 HMGN5 HMMR HMOX1 HNRNPA2B1 HNRNPA3 HNRNPC HNRNPD HNRNPR HOPX HPCAL1 HPRT1 HSBP1 HSD17B10 HSF1 HSP90AA1 HSPD1 HSPE1 HYPK IAH1 ICA1 ICAM3 IDH2 IDH3A IER3IP1 IFFO1 IFI16 IFI27 IFI44 IFI44L IFI6 IFIH1 IFIT1 IFIT2 IFIT3 IFNG IFT22 IGF2 IGF2R IL10 IL12RB1 IL12RB2 IL15 IL17RA IL18 IL27RA IL6R IL6ST INCENP INF2 INPP5A INPP5D INTS10 INTS6L IPMK IRAK1BP1 IRF7 IRF9 ISG15 ISG20 ISOC1 ITCH ITGA1 ITGA5 ITGB1 ITGB1BP1 ITGB2 ITGB3BP ITPKB ITPR2 ITPRIP ITSN2 IVNS1ABP JADE1 JAK1 JAZF1 JMJD1C JMY JOSD2 JPT1 JUP KANSL2 KAT6B KCNQ5 KDM2A KDM3A KDM4C KDM6A KDM6B KEAP1 KGD4 KHDC4 KIDINS220 KIF11 KIF14 KIF15 KIF18A KIF18B KIF20A KIF20B KIF22 KIF23 KIF26B KIF27 KIF2C KIF4A KIFC1 KIRREL1 KLF5 KLHDC2 KLHL11 KLHL24 KLHL32 KLHL36 KLHL6 KMT2C KMT2D KMT2E KNL1 KNSTRN KNTC1 KPNA2 LAGE3 LAMTOR1 LAMTOR2 LAMTOR5 LAP3 LAPTM5 LATS1 LBH LBHD1 LCA5 LCN2 LDHA LDHB LDLRAD4 LEMD3 LGALS3 LGMN LIG1 LIX1L LLPH LMNB1 LMNB2 LMO4 LMTK2 LNX2 LPL LRBA LRP12 LRR1 LRRC42 LRRC59 LRRIQ3 LSM14A LSM2 LSM3 LSM5 LSM6 LSM7 LSM8 LSR LTF LY6E LY96 LYAR LYPLA1 LYSMD2 LZTS2 MACF1 MAD2L1 MAD2L2 MAEA MAGOH MAGOHB MALT1 MAML2 MAML3 MAN2B1 MANF MAP2K1 MAP2K5 MAP3K12 MAP3K4 MAP4K4 MAP7 MAPK8 MAPRE1 MARCHF3 MB MBNL1 MBP MBTD1 MBTPS1 MCF2L MCM10 MCM2 MCM3 MCM4 MCM5 MCM6 MCM7 MCM8 MCOLN2 MCRIP2 MCTS1 MDH1 MDH2 MECP2 MECR MED13L MED7 MEIS1 MELK METTL26 MFAP1 MGST2 MICOS10 MIDEAS MIEN1 MIER3 MIF MIX23 MKI67 MLEC MLLT3 MLX MMADHC MMP9 MMS22L MND1 MNMIP1 MOB3A MOB3B MORN2 MPDU1 MPND MPP7 MRPL12 MRPL13 MRPL15 MRPL16 MRPL17 MRPL18 MRPL19 MRPL2 MRPL20 MRPL21 MRPL22 MRPL23 MRPL24 MRPL27 MRPL28 MRPL30 MRPL32 MRPL34 MRPL35 MRPL36 MRPL4 MRPL40 MRPL41 MRPL42 MRPL46 MRPL47 MRPL48 MRPL50 MRPL51 MRPL53 MRPL57 MRPL58 MRPL9 MRPS11 MRPS12 MRPS14 MRPS15 MRPS16 MRPS17 MRPS18C MRPS21 MRPS22 MRPS23 MRPS24 MRPS28 MRPS34 MRPS7 MRPS9 MRTFB MSI2 MSRB2 MSRB3 MT1E MT1M MT1X MT2A MTCH2 MTFR2 MTHFD1 MTHFD2 MTHFD2L MTMR1 MX1 MX2 MXD3 MYADM MYBL2 MYCBP MYCBP2 MYL12A MYL6 MYL6B MYL9 MYO1F MYO9A MYOM1 MZB1 NAA10 NAA38 NABP2 NAGA NAGLU NANS NASP NBEA NBR1 NCALD NCAPD2 NCAPG NCAPG2 NCAPH NCBP2 NCDN NCOA3 NDC80 NDUFA1 NDUFA12 NDUFA13 NDUFA2 NDUFA3 NDUFA5 NDUFA6 NDUFA8 NDUFAB1 NDUFB10 NDUFB11 NDUFB2 NDUFB3 NDUFB4 NDUFB5 NDUFB6 NDUFB7 NDUFB8 NDUFB9 NDUFC1 NDUFC2 NDUFS2 NDUFS4 NDUFS6 NDUFS7 NDUFS8 NDUFV2 NDUFV3 NEDD8 NEIL3 NEK2 NEK7 NELFE NFASC NFAT5 NFATC2 NFATC3 NFKBIZ NFRKB NFYB NHP2 NIP7 NKD1 NKG7 NME1 NMI NOP10 NOP16 NR1D1 NR2C2 NR3C1 NRF1 NRM NSD2 NSG1 NT5C2 NT5C3A NTMT1 NUCB1 NUCLEOLIN NUDC NUDCD2 NUDT1 NUDT2 NUDT21 NUDT5 NUF2 NUP37 NUSAP1 NUTF2 OAS1 OAS2 OASL OCA2 OIP5 OPTN ORC1 ORC6 ORM1 OSBPL8 OVCA2 OXNAD1 P4HTM PA2G4 PABPC1 PABPC4 PACS1 PADI4 PAG1 PARG PARK7 PARP9 PARPBP PBK PBX4 PCBD1 PCBP2 PCLAF PCMTD1 PCMTD2 PCNA PCSK1N PDCD4 PDCD5 PDCL3 PDE7A PDZD11 PDZD2 PDZD8 PFDN2 PFDN4 PFDN6 PFKL PFKP PFN1 PGAM1 PGAP3 PGGT1B PGK1 PGLYRP1 PGM2L1 PHACTR2 PHB1 PHETA2 PHF1 PHF19 PHF20 PHF21A PHF5A PHIP PHPT1 PI16 PIAS2 PIF1 PIN1 PIN4 PJVK PKM PKMYT1 PKN2 PLAAT2 PLAAT4 PLAC8 PLB1 PLBD1 PLCG1 PLCL1 PLEKHG1 PLEKHJ1 PLGRKT PLK1 PLP2 PMVK PNISR PNMA1 PNP PNRC1 POC1A POLA1 POLA2 POLD2 POLE POLQ POLR1D POLR1E POLR2F POLR2G POLR2H POLR2I POLR2K POLR2L POLR3E POLR3K POMP POP7 PPA1 PPFIBP2 PPIA PPID PPIF PPIH PPIL1 PPM1D PPM1G PPP1CA PPP2R5C PRC1 PRDX1 PRDX3 PRELID1 PRELID3B PRF1 PRIM1 PRKAG2 PRKCH PRKCQ PRMT5 PROSER1 PRPF8 PRR11 PRR13 PRRC2B PSAT1 PSENEN PSMA1 PSMA2 PSMA3 PSMA4 PSMA5 PSMA6 PSMA7 PSMB1 PSMB10 PSMB2 PSMB3 PSMB5 PSMB6 PSMB7 PSMB8 PSMB9 PSMC2 PSMC6 PSMD1 PSMD11 PSMD12 PSMD2 PSMD4 PSMD8 PSME2 PSMG1 PSMG2 PSMG4 PTCD2 PTGIR PTK2B PTMS PTP4A2 PTPN13 PTPRC PTTG1 PUM1 PXK PYCARD PYGL RAB27A RAB8A RABGAP1L RACGAP1 RAD18 RAD51 RAD51AP1 RAD51C RAD54L RALGAPA2 RALGAPB RALGDS RALGPS2 RAN RANBP1 RAP1GAP2 RAPGEF2 RARS1 RASA1 RASSF3 RASSF4 RB1CC1 RBFOX2 RBL2 RBM33 RBM8A RBMS3 RBX1 RCAN3 RCC2 RDM1 RECQL4 REEP4 RELL1 RERE RETREG1 REV3L RFC3 RFC4 RFC5 RFTN1 RFX3 RFXANK RGS9 RHOH RIDA RIN3 RLIM RMI2 RNASEH1 RNASEH2A RNASEH2B RNASEH2C RNF122 RNF125 RNF14 RNF149 RNF157 RNF19A RNF44 RNF7 RNPEP ROCK1 RPA3 RPF2 RPL26L1 RPL4 RPL5 RPRD2 RPS11 RPS19BP1 RPS27A RPS27L RPS3 RPS4X RPS5 RPS6KA5 RRM1 RRM2 RSAD2 RSBN1 RSF1 RSRP1 RTCA RTRAF RUNX1 RUVBL2 S100A10 S100A12 S100A4 S100A6 S100A8 S100A9 S100P S1PR2 SAC3D1 SAMD9 SAMHD1 SAPCD2 SAR1A SARNP SCAF4 SCAF8 SCMH1 SCML4 SDF2L1 SEC11C SEC13 SEC61B SEC61G SECTM1 SELENOT SEM1 SEMA4D SENP6 SEPTIN6 SERPINB1 SERPINB6 SERPINB9 SERTAD2 SESN1 SESN3 SET SETD7 SF3B6 SGK1 SGO1 SGO2 SH2D2A SH3GL1 SHCBP1 SHKBP1 SHMT1 SIAH3 SIK2 SIRAL2 SIVA1 SKA2 SKA3 SKAP1 SKIC8 SKP1 SLA SLAMF7 SLC12A6 SLC16A7 SLC25A11 SLC25A3 SLC25A32 SLC25A5 SLC29A1 SLC33A1 SLC35B1 SLC43A3 SLC44A2 SLC71A1 SLC7A10 SLC9A9 SLCO4A1 SLFN5 SMAD7 SMARCE1 SMC2 SMC3 SMC6 SMG6 SMIM20 SMIM26 SNF8 SNRK SNRNP25 SNRNP27 SNRNP40 SNRPA SNRPB SNRPB2 SNRPC SNRPD1 SNRPD2 SNRPD3 SNRPE SNRPF SNRPG SNX29 SOD1 SORL1 SP100 SP4 SPAG5 SPATS2L SPC24 SPC25 SPDL1 SPECC1L SPEN SPIN1 SPINT2 SPON1 SPOUT1 SPRED2 SPRYD4 SPSB3 SPTSSA SRA1 SREK1 SRI SRP9 SRSF2 SRSF9 SS18 SSBP1 SSBP2 SSNA1 SSR3 SSRP1 ST3GAL1 ST6GAL1 ST8SIA1 ST8SIA4 STAM STAT1 STAU2 STIM1 STK17B STK38 STK4 STMN1 STRIP2 STT3B STX4 STXBP3 SUB1 SUFU SUMO1 SUMO2 SUMO3 SUPT4H1 SYN2 SYNCRIP SYNE1 SYVN1 SZRD1 TACC3 TACO1 TADA3 TAF10 TAGAP TAGLN2 TANC2 TASOR TBC1D10A TBC1D17 TBC1D22B TBC1D4 TBC1D5 TBCA TBCB TBK1 TBL1X TBX21 TCF12 TCF7L1 TCP1 TCP11L2 TCTA TEDC2 TEP1 TET3 TEX30 TFDP1 TGFBR3 TGOLN2 THEM4 THEMIS THG1L THNSL2 TIMM10 TIMM10B TIMM13 TIMM17A TIMM23 TIMM8A TIPIN TK1 TLK1 TM2D1 TM4SF5 TMCC1 TMED7 TMEM11 TMEM126A TMEM126B TMEM131L TMEM140 TMEM14A TMEM14B TMEM167A TMEM208 TMEM223 TMEM39B TMEM70 TMEM87B TMSB10 TMSB15B TMX3 TMX4 TNFAIP3 TNFRSF10C TNFRSF25 TNIK TNIP2 TNK1 TNKS TNRC6B TOMM22 TOMM5 TOP2A TOX TOX2 TPCN1 TPI1 TPM3 TPM4 TPRKB TPT1 TPX2 TRAIP TRAPPC1 TRAPPC3 TRAPPC4 TRAPPC6A TREM1 TREML2 TREX1 TRIM22 TRIM25 TRIOBP TRIP13 TROAP TRPC4AP TSC22D2 TSEN54 TSFM TSLIG1 TSLIG3A TSPAN17 TTC13 TTC17 TTC31 TTF2 TTK TUBA1B TUBB TUBB1 TUBB4B TUBG1 TUT4 TXN TXN2 TXNDC15 TXNDC17 TXNDC9 TXNL4A TYMS U2AF1 UBALD1 UBB UBE2C UBE2L3 UBE2L6 UBE2N UBE2S UBE2T UBE2V2 UBIAD1 UBQLN2 UBR5 UBXN6 UCHL1 UCHL3 UCK2 UCP2 UFC1 UFM1 UHRF1 UIMC1 UPP1 UQCC2 UQCR11 UQCRC2 UQCRH UQCRQ USP1 USP18 USP20 USP22 USP34 USP6NL UTRN UVRAG UXS1 UXT VAPA VAT1 VAT1L VAV3 VDAC1 VDAC3 VIPR1 VMA21 VOPP1 VPS13B VPS25 VPS29 VRK1 WASL WDFY2 WDHD1 WDR47 WDR62 WDR76 WNK1 WRN XAF1 XPO1 XPR1 XTBD1 YARS1 YLPM1 YPEL2 YWHAE ZBP1 ZBTB1 ZBTB18 ZBTB32 ZC2HC1A ZC3H12B ZC3HAV1 ZCCHC18 ZCCHC7 ZDHHC12 ZDHHC16 ZEB1 ZEB2 ZFYVE9 ZHX2 ZMAT5 ZNF418 ZNF425 ZNF593 ZNF608 ZNF706 ZNF711 ZNF827 ZNF831 ZNHIT3 ZNRD2 ZUP1 ZWILCH ZWINT

Column: NIHMS2219863-supplement-3.xlsx-12_DPI_TNK_PeriLN-gene
Genes (1793): ABCB6 ABCD4 ABITRAM ABLIM1 ACAP2 ACSL5 ACTN1 ACTR2 ACTR3 ACTR6 ACVR2A ACYP1 ADAM12 ADAM19 ADAMTS17 ADAP1 ADD3 ADGRE1 ADIRF ADTRP AFF1 AFF3 AFF4 AFG2A AFMID AGRN AGTPBP1 AHCY AHI1 AHNAK AHR AIFM1 AIRE AK6 AKAP13 AKAP5 AKAP9 AKT3 ALCAM ALOX5AP AMD1 AMDHD2 AMIGO3 ANAPC11 ANAPC13 ANAPC15 ANGEL1 ANKFY1 ANKH ANKLE1 ANKRD12 ANKRD44 ANLN ANP32B ANP32E ANTXR2 ANXA2 AOPEP AP2S1 AP4B1 APBA2 APBB2 APC APIP APOBEC3A APOBEC3B APOBEC3D APOBEC3G APOBEC3H APOL2 APOL6 APP APPBP2 APPL2 ARB2A ARF6 ARG2 ARGLU1 ARHGAP11A ARHGAP12 ARHGAP19 ARHGAP21 ARHGAP9 ARHGDIA ARHGEF1 ARHGEF39 ARHGEF7 ARID2 ARID4B ARID5B ARIH1 ARL1 ARL11 ARL3 ARL4C ARL6IP1 ARMC2 ARMC9 ARNT ARPC3 ARPC5L ARV1 ARVCF ASAP1 ASCC3 ASF1A ASF1B ASH1L ASPM ATAD2 ATAD2B ATAD5 ATF7 ATOX1 ATP10D ATP11B ATP2B1 ATP5F1C ATP5IF1 ATP5MC1 ATP5MF ATP5MG ATP5MK ATP5PB ATP5PD ATP6V1D ATP8A1 ATXN10 ATXN1L ATXN2 ATXN7 ATXN7L3B AURKA AURKAIP1 AURKB AUTS2 AXIN2 AZIN1 BACE2 BACH2 BAG2 BAG5 BANF1 BARD1 BATF3 BBIP1 BCAP29 BCAT1 BCL11B BCL2 BCL2L14 BCL3 BCORL1 BDP1 BET1 BHLHE40 BICDL1 BIN2 BIRC2 BIRC5 BLOC1S2 BLTP2 BLVRB BMAL1 BMAL2 BOLA1 BOLA3 BORA BRAF BRCA1 BRCA2 BRD3 BRIP1 BRPF1 BRWD3 BTAF1 BTG1 BUB1 BUB1B BYSL C1QBP C9orf72 CA1 CA8 CA9 CABIN1 CACNB3 CALM2 CALM3 CAMK1D CAMP CANT1 CAPG CAPN12 CAPZA1 CARD11 CARD16 CARD6 CASS4 CBL CBX5 CC2D2B CCDC150 CCDC18 CCDC186 CCDC28A CCL19 CCL3 CCL4L1 CCL5 CCNA2 CCNB1 CCNB2 CCNE1 CCNE2 CCNF CCNI CCNL1 CCNT1 CCNYL1 CCR10 CCR2 CCR4 CCR5 CCR6 CCRL2 CCSER2 CCT2 CCT7 CD101 CD177 CD244 CD274 CD28 CD2AP CD2BP2 CD37 CD38 CD4 CD44 CD46 CD5 CD5L CD6 CD70 CD82 CDC123 CDC14A CDC20 CDC25A CDC25C CDC42EP3 CDC45 CDC6 CDCA2 CDCA3 CDCA5 CDCA7 CDCA8 CDK1 CDK13 CDK16 CDK8 CDKL1 CDKN1B CDKN2C CDKN3 CDON CDT1 CEACAM6 CENPA CENPE CENPF CENPH CENPI CENPL CENPM CENPN CENPO CENPP CENPQ CENPU CENPW CENPX CEP152 CEP55 CEP68 CERK CERS6 CERT1 CFAP92 CFL1 CHAC2 CHAF1A CHCHD1 CHCHD2 CHCHD4 CHCHD5 CHD1 CHD2 CHD6 CHD7 CHDH CHEK1 CHEK2 CHKA CHMP2A CHMP5 CIAO2A CIAPIN1 CIMAP1B CISD1 CISD2 CISD3 CIT CKAP2 CKAP2L CKAP5 CKS1B CKS2 CLDN4 CLEC2B CLK1 CLSPN CLSTN1 CLTA CMA1 CMAS CMBL CMPK1 CMPK2 CNOT4 COA3 COA4 COG5 COL5A2 COMMD1 COMTD1 COPG1 CORO1B COTL1 COX14 COX17 COX19 COX20 COX6B1 COX7B COXFA4 CRACDL CRACR2A CREBBP CREBRF CRKL CRTC2 CRY1 CRY2 CSF1 CSGALNACT2 CSNK1A1 CSNK1G3 CST7 CTSB CTSC CTSK CUL1 CUL4A CUX1 CX3CR1 CXCL10 CXCL11 CXCL13 CXCL9 CXCR3 CXCR6 CYFIP2 CYTH1 DBI DCLRE1B DCTN3 DCTPP1 DCUN1D5 DDAH2 DDHD1 DDIAS DDX39A DDX3X DDX60 DECR1 DEPDC1 DEPDC1B DERA DFFA DGKD DHFR DHRS3 DHX33 DHX40 DHX58 DIABLO DIAPH3 DLD DLGAP5 DMAC1 DMAP1 DMTF1 DNA2 DNAAF11 DNAI3 DNAJB4 DNAJB9 DNAJC9 DNM3 DNMT1 DNMT3A DNTTIP1 DOCK10 DOCK11 DOCK8 DPCD DPM2 DPP3 DPYD DPYSL2 DRC10 DSCC1 DTL DTYMK DUSP4 DUSP6 DUT DVL2 DYM DYNC2I1 DYNC2I2 DYNLRB2 E2F1 E2F2 E2F3 E2F7 E2F8 EBNA1BP2 EBP EBPL ECD ECT2 EDAR EDRF1 EEF1A1 EEF1AKMT1 EEF1AKMT2 EEF1B2 EEF1E1 EEF1G EEF2 EEIG1 EEPD1 EGLN3 EHBP1 EIF1AY EIF2AK2 EIF2D EIF3F EIF3H EIF3K EIF3L EIF4B EIF4E EIF4EBP1 EIF6 ELANE ELK3 ELOC EMC2 EMC9 EME1 EML4 ENO1 ENO2 ENPP4 ENY2 EOMES EPB41 EPC2 EPHB6 EPM2AIP1 EPSTI1 ERC1 ERCC6L ERGIC2 ERH ERN1 ERO1A ERO1B ERRFI1 ESCO2 ESD ESPL1 ETNK1 EWSR1 EXO1 EXOC2 EXOC6 EXOC6B EXOSC1 EXOSC3 EXOSC4 EZH2 F8 FAAP24 FABP5 FADS1 FAHD1 FAM111B FAM117B FAM135A FAM13A FAM216B FANCA FANCI FANCL FAXDC2 FBL FBXL17 FBXL20 FBXO11 FBXO25 FBXO28 FBXO32 FBXO4 FBXO42 FBXO44 FBXO5 FBXO6 FBXW8 FCER1G FCHSD2 FCMR FDPS FEN1 FES FGD3 FGFBP2 FGR FHIP2A FIBP FKBP1A FKBP3 FMNL3 FNBP1 FNBP4 FNDC3A FNIP1 FOXM1 FOXN3 FOXO1 FOXP1 FSTL1 FUCA1 FUCA2 FUNDC1 G3BP2 GAB2 GADD45G GALK1 GALNT6 GAPDH GAPVD1 GARRE1 GART GAS2L3 GATA3 GATAD2B GBP3 GCC2 GCNT1 GCNT4 GCSH GDE1 GEMIN6 GEN1 GFI1 GFRA2 GGH GGT1 GIMAP1 GIMAP2 GIMAP4 GINS1 GINS2 GINS4 GLA GLCE GLG1 GLOD4 GLRX2 GLRX5 GLS2 GMNN GNA15 GNAQ GNG10 GNG2 GNG5 GNGT2 GNLY GOLGA4 GOLIM4 GOLM2 GOLT1B GON7 GORASP2 GPATCH8 GPC2 GPHN GPN2 GPR146 GPR18 GPR34 GPR35 GPSM2 GPT2 GRAP2 GSK3B GSTP1 GTF2H5 GTF2I GTSE1 GYPC GZMA GZMB GZMH GZMK GZMM H1-1 H2AJ H2AX H2AZ1 H2BC9 H3C4 H6PD HACD4 HASPIN HAUS4 HAUS5 HAVCR2 HBQ1 HCRT HDAC7 HDDC3 HEATR3 HECTD4 HERC1 HERC3 HERC5 HERC6 HES4 HEXIM2 HIC1 HIGD1A HINT2 HIP1R HIPK3 HIRIP3 HIVEP1 HJURP HMGB1 HMGB2 HMGB3 HMGN2 HMGN5 HMGXB3 HMMR HOPX HPCAL1 HPRT1 HRK HS2ST1 HSBP1 HSH2D HSPD1 HSPE1 HYPK ICAM2 ICAM3 IDH2 IDH3A IDO1 IFI16 IFI27 IFI44 IFI44L IFI6 IFIH1 IFIT1 IFIT2 IFIT3 IFNG IFRD1 IFT22 IGFLR1 IKBIP IL10 IL12RB1 IL12RB2 IL15RA IL17RA IL18 IL18RAP IL1RAPL2 IL21 IL27RA IL4R IL6R IMPDH2 INCENP INPP5A INTS14 IPMK IQGAP3 IRAK2 IRF7 IRF8 IRF9 ISG15 ISG20 ISY1 ITGA4 ITGAD ITGB3BP ITK ITM2A ITPKB ITPR2 ITPRIP ITSN2 IVNS1ABP JAK1 JAZF1 JMJD1C JMJD4 JMY JOSD2 JPH3 JPT1 JUP KANSL2 KAT6B KAT7 KCNH4 KCNQ5 KCTD14 KCTD16 KDM2A KDM4C KDM5B KDM6A KDM6B KDM7A KIAA1671 KIF11 KIF14 KIF15 KIF18A KIF18B KIF20A KIF20B KIF22 KIF23 KIF24 KIF26B KIF2C KIF4A KIF5B KIFC1 KIR2DL4 KLF9 KLHDC2 KLHL11 KLHL22 KLHL24 KLHL36 KLHL6 KLRC1 KLRC2 KLRC3 KLRD1 KLRF1 KLRF2 KLRG1 KLRK1 KMT2C KMT2E KNL1 KNSTRN KNTC1 KPNA2 KTI12 L3MBTL3 LAG3 LAMTOR2 LAMTOR5 LAP3 LAPTM4B LARGE1 LAT LATS1 LBHD1 LCN2 LDHA LDLRAD4 LEMD3 LENG8 LGMN LHFPL3 LIG1 LIX1L LMBR1 LMNA LMNB1 LMO4 LNX2 LPXN LRP1 LRP8 LRR1 LRRC28 LRRC32 LRRC58 LRRFIP2 LSM14A LSM2 LSM3 LSM5 LSM6 LSM7 LSM8 LTB LTBP3 LTF LUZP1 LY96 LYAR LYRM1 LYRM4 LYRM7 LYSMD2 LZTS2 MACF1 MAD2L1 MAD2L2 MAEA MAGOH MAGOHB MALT1 MAML2 MAML3 MAN1A2 MAN2A1 MAN2B1 MAP2K5 MAP3K12 MAP3K4 MAP4K3 MAP4K4 MAP7 MAP9 MAPK8 MAPKAPK5 MARCHF3 MARCHF6 MARCHF7 MATCAP2 MATR3 MB MBLAC1 MBNL1 MBP MBTPS1 MCF2L MCM10 MCM2 MCM3 MCM3AP MCM4 MCM5 MCM6 MCM7 MCM8 MCOLN2 MCOLN3 MCRIP2 MCTP1 MCTP2 MCTS1 MDH2 MED12L MED18 MED20 MED28 MED7 MEGF9 MELK METTL16 METTL6 MFAP1 MFHAS1 MGAT5 MGP MGRN1 MGST2 MICOS10 MIEN1 MIF MIS18A MIX23 MKI67 MLLT3 MLX MMAA MMADHC MMP9 MMS19 MMS22L MND1 MOB3A MOCOS MON2 MORN2 MPP7 MPPED2 MPV17 MRAS MRPL12 MRPL13 MRPL15 MRPL17 MRPL18 MRPL19 MRPL20 MRPL23 MRPL24 MRPL27 MRPL28 MRPL34 MRPL35 MRPL36 MRPL40 MRPL41 MRPL42 MRPL46 MRPL47 MRPL50 MRPL51 MRPL52 MRPL55 MRPL57 MRPL9 MRPS11 MRPS14 MRPS15 MRPS17 MRPS18A MRPS18C MRPS21 MRPS22 MRPS23 MRPS24 MRPS28 MRPS34 MRTFB MSI2 MSRB2 MSRB3 MT1E MT1M MT1X MT2A MTAP MTCH2 MTFR2 MTHFD1 MTHFD2 MTR MTRR MTX2 MX1 MX2 MXD3 MXI1 MYADM MYBL2 MYCBP MYCBP2 MYL6B MYO1F MYO9A MYOZ3 MYRF N4BP2 NAA10 NAA16 NAA38 NAB1 NABP2 NASP NAT1 NBAS NBEA NBEAL1 NBN NBR1 NCALD NCAPD2 NCAPG NCAPG2 NCAPH NCAPH2 NCBP2 NCKAP5L NDC80 NDEL1 NDFIP1 NDFIP2 NDUFA5 NDUFA6 NDUFA8 NDUFAB1 NDUFB10 NDUFB11 NDUFB2 NDUFB4 NDUFB5 NDUFB6 NDUFB7 NDUFB8 NDUFB9 NDUFC1 NDUFC2 NDUFS4 NDUFS6 NDUFS8 NDUFV2 NDUFV3 NEDD4L NEDD8 NEDD9 NEIL3 NEK10 NEK2 NEK6 NEK9 NF1 NFATC2 NFATC3 NFU1 NIPBL NKD1 NKG7 NLK NME1 NMT2 NNAT NOP10 NOXA1 NPTN NR1D2 NR1H3 NR2C2 NR3C1 NRF1 NRM NRP2 NSD2 NSMCE4A NT5DC2 NTAQ1 NTMT1 NUDC NUDT1 NUDT2 NUDT5 NUDT7 NUF2 NUP133 NUP214 NUP37 NUP42 NUP98 NUSAP1 OAS1 OAS2 OASL OBI1 OCA2 OIP5 OPTN ORC1 ORC5 ORC6 OSBPL8 OSR2 OTOG OXSM P2RX5 P2RY8 PABPC1 PABPC4 PACS1 PAG1 PAN3 PANK2 PANX1 PARK7 PARP9 PARPBP PBK PBXIP1 PCBD1 PCBP2 PCBP4 PCDH1 PCF11 PCLAF PCM1 PCMTD1 PCMTD2 PCNA PCNX1 PDCD4 PDCD5 PDE4A PDE4B PDE4D PDE7A PDE8B PDE9A PDHA1 PDLIM2 PDPK1 PDZD8 PELI1 PELI2 PER2 PERP PEX11G PEX5 PFDN2 PFDN6 PFN1 PGAM1 PGGHG PGLYRP1 PGM2L1 PHB1 PHETA2 PHF1 PHF19 PHF3 PHF5A PHIP PIF1 PIGT PIK3R3 PIMREG PIN1 PIN4 PKMYT1 PKN2 PLAAT2 PLAAT4 PLAC8 PLCB2 PLCG2 PLCL1 PLEK PLEKHA1 PLEKHG1 PLEKHO1 PLK1 PLK3 PLK4 PLTP PMEPA1 PMVK PNISR PNMA1 PNP PNRC1 POC1A POGZ POLA1 POLA2 POLD2 POLE POLE2 POLQ POLR1E POLR2F POLR2G POLR2I POLR2K POLR3K POMP PPCDC PPCS PPFIBP1 PPIA PPIF PPIH PPIL1 PPIL4 PPM1D PPM1G PPP1CA PPP1CB PPP1R14B PPP1R15B PRAG1 PRC1 PRDM2 PRDX1 PRDX3 PRDX4 PRELID1 PRF1 PRIM1 PRKAG2 PRKCH PRKCSH PRKRA PRP4K PRPF38B PRPF8 PRR11 PRR13 PRRC2B PSENEN PSMA1 PSMA2 PSMA3 PSMA4 PSMA5 PSMA6 PSMB1 PSMB10 PSMB2 PSMB3 PSMB5 PSMB6 PSMB8 PSMB9 PSMC2 PSMC3IP PSMD2 PSMD4 PSME2 PSMG1 PSMG2 PSMG3 PSRC1 PTCD2 PTER PTGER4 PTGIR PTK2B PTPN13 PTPN18 PTTG1 PTTG1IP PUM1 PWWP2A PXK PXMP4 PYCARD PYM1 QSER1 R3HCC1 RAB13 RAB22A RAB24 RAB27A RAB29 RAB33B RAB8A RABGAP1 RABGAP1L RACGAP1 RACK1 RAD18 RAD51 RAD51AP1 RAD54B RAD54L RALGAPA2 RALGAPB RALGDS RALGPS2 RAN RANBP1 RAP1A RAP1GAP2 RARG RASA2 RASGRF2 RASSF3 RASSF4 RASSF5 RB1CC1 RBFOX2 RBL2 RBM33 RBM39 RBMS2 RBX1 RC3H1 RCAN1 RCE1 RDM1 RECQL4 REEP4 REL RELL1 RER1 RERE REST RETREG1 REV3L REXO2 RFC2 RFC3 RFC4 RFC5 RFK RFTN1 RFX2 RFX3 RFXANK RGS3 RGS9 RHBDD3 RHBDL3 RHOBTB3 RIDA RLIM RNASE4 RNASEH2A RNASEH2B RNASEH2C RND1 RNF145 RNF149 RNF157 RNF38 RNF44 RNF8 RORA RPA3 RPF2 RPL10 RPL10A RPL18 RPL26L1 RPL3 RPL4 RPL5 RPL6 RPL7A RPL8 RPP25L RPRD2 RPS11 RPS19BP1 RPS27L RPS3 RPS4X RPS5 RPS6KA2 RRM1 RRM2 RRP1B RSAD2 RSBN1 RTCA RTL5 RTP4 RTP5 RUFY2 RUMY1 RUNX1 RUVBL2 S100A1 S100A2 S100A4 S100A8 S100A9 S1PR1 SACK1D SAMD3 SAPCD2 SARAF SARNP SATB1 SCAF4 SCAF8 SCFD2 SCG5 SCML4 SDF2L1 SDHD SEC24B SEC61A2 SEC61B SEC61G SEM1 SEMA4D SENP6 SENP7 SEPTIN3 SEPTIN9 SERPINB1 SERPINB6 SERPINB9 SERPINE1 SESN1 SESN3 SETBP1 SETD2 SETD5 SETD7 SF3B6 SFMBT1 SFSWAP SGO1 SGO2 SH2D1A SH2D2A SH3KBP1 SHCBP1 SHISAL2A SHKBP1 SHMT1 SHPK SIAH3 SIK2 SIK3 SIKE1 SIN3A SIRAL2 SIVA1 SKA1 SKA2 SKA3 SKAP1 SKIC8 SKIL SKP1 SLAIN2 SLAMF6 SLAMF7 SLAMF8 SLC12A6 SLC16A10 SLC16A7 SLC22A23 SLC25A10 SLC25A19 SLC25A5 SLC27A2 SLC29A1 SLC35A3 SLC38A2 SLC39A8 SLC43A3 SLC44A1 SLC44A2 SLC4A7 SLC71A1 SLC7A10 SLC9A9 SLCO4A1 SLFN5 SMAD7 SMARCA2 SMC2 SMC4 SMCHD1 SMIM10L1 SMIM20 SMYD3 SNAPC5 SNF8 SNRNP25 SNRPA SNRPB SNRPD1 SNRPD2 SNRPD3 SNRPE SNRPF SNRPG SNX25 SNX29 SORBS1 SORL1 SOS2 SP100 SP4 SPAG5 SPATS2L SPC24 SPC25 SPDL1 SPECC1L SPEN SPIC SPIDR SPIN1 SPINT2 SPNS3 SPON1 SPOUT1 SPRED2 SPRY2 SPSB3 SPTBN1 SPTSSA SRA1 SREK1 SRGAP2 SRI SRP9 SRSF2 SS18 SSBP2 SSR3 ST6GAL1 ST7 ST8SIA4 STAT5B STAU1 STIL STK17B STK38L STK4 STMN1 STOML2 STT3B STX11 STX16 STX3 STX4 STX8 SUCO SUMO2 SUMO3 SUN1 SUPT4H1 SVOPL SYNE1 SYTL1 SYTL3 TAB2 TACO1 TADA3 TAF10 TAF11 TAF12 TAGAP TANC2 TANGO2 TARS3 TASOR2 TBC1D17 TBC1D23 TBCA TBCD TBKBP1 TBX21 TCF12 TCF20 TCP1 TCP11L2 TDRD10 TEDC2 TEFM TET2 TEX10 TEX22 TFDP1 TGFBR3 THEM4 THEMIS THG1L THNSL1 THRA TIAM1 TICRR TIMD4 TIMELESS TIMM10 TIMM17A TIMM8A TIMM8B TIPARP TIPE2 TIPIN TK1 TLK1 TLR7 TM9SF3 TMC8 TMCC1 TMCC3 TMEM106A TMEM11 TMEM123 TMEM126B TMEM140 TMEM14A TMEM167A TMEM43 TMEM60 TMEM63A TMEM70 TMX3 TNFAIP3 TNFRSF25 TNFSF11 TNFSF13B TNIK TNRC6B TNRC6C TOGARAM1 TOMM5 TONSL TOP2A TOPBP1 TOX TOX2 TP53INP2 TP63 TPI1 TPM3 TPM4 TPRKB TPT1 TPX2 TRA2A TRAF6 TRAF7 TRAIP TRAPPC1 TRAPPC3 TRAPPC4 TRAPPC6A TREML2 TRERF1 TREX1 TRIB2 TRIM21 TRIM22 TRIM52 TRIM59 TRIOBP TRIP13 TROAP TRPC1 TRPC4AP TSC22D2 TSC22D4 TSEN54 TSFM TSLIG1 TSPO TTC13 TTC17 TTC27 TTC28 TTC5 TTC9C TTF2 TTK TUBA1B TUBA4A TUBB TUBB4B TUBG1 TUT4 TXN TXNDC15 TXNDC17 TXNDC9 TYMS UBA52 UBAC2 UBD UBE2A UBE2C UBE2L3 UBE2L6 UBE2N UBE2S UBE2T UBL3 UBQLN1 UBQLN2 UBXN2A UCK2 UCP2 UHRF1 UPF3B UPP1 USF1 USP18 USP20 USP3 USP30 USP32 USP34 UTY UXS1 VANGL1 VDAC1 VDAC3 VGLL4 VIPR2 VMA21 VOPP1 VPS25 VPS29 VPS51 VPS54 WARS1 WASHC3 WDFY2 WDHD1 WDR5 WDR62 WDR76 WDR77 WWOX XAF1 XIAP XPR1 XYLB YBEY YIF1B YIPF5 YTHDC1 YTHDF3 ZBP1 ZBTB1 ZBTB18 ZBTB32 ZBTB44 ZBTB7B ZC3H12B ZC3H12D ZC3H7A ZC3HAV1 ZDBF2 ZDHHC12 ZDHHC16 ZDHHC20 ZEB1 ZEB2 ZFAND3 ZFAT ZFP30 ZFYVE9 ZGRF1 ZMAT2 ZMAT5 ZMYM2 ZNF219 ZNF256 ZNF266 ZNF280C ZNF292 ZNF335 ZNF367 ZNF460 ZNF593 ZNF614 ZNF654 ZNF667 ZNF706 ZNF8 ZNF827 ZNHIT3 ZW10 ZWILCH ZWINT

Column: NIHMS2219863-supplement-3.xlsx-12_DPI_TNK_Bone_marrow-gene
Genes (952): AAAS ABCB8 ABTB1 ACTG1 ACTN1 ACTR3 ACTR8 ACYP1 ADAM19 ADD3 AGRN AHCY AHNAK AIDA AKAP13 ALYREF ANAPC11 ANAPC15 ANLN ANP32B ANP32E APOBEC3B APOBEC3C APOBEC3D APOBEC3G APOBEC3H APOL2 APOL6 APTX ARF3 ARF6 ARHGAP11A ARHGAP18 ARHGDIA ARHGEF1 ARHGEF39 ARL3 ARL6IP1 ARPC4 ARPC5 ARPC5L ARRB1 ASF1B ASH1L ASPM ATAD2 ATAD5 ATOX1 ATP1B3 ATP5F1B ATP5F1C ATP5IF1 ATP5MC1 ATP5MF ATP5PD ATXN1 AURKA AURKB B3GALT4 B3GNT7 BANF1 BARD1 BAX BAZ1B BCAP29 BCAT1 BCCIP BCL2L12 BID BIRC5 BOLA1 BOLA2B BOLA3 BORA BRCA1 BRCA2 BRI3BP BTG1 BTG2 BUB1 BUB1B BUD31 C1D C1QBP CA11 CABLES2 CALM2 CALM3 CALR CAMK4 CAMP CANX CAP1 CAPN7 CAPNS1 CAPZA1 CBX3 CBX5 CC2D2B CCDC12 CCDC125 CCDC18 CCL3 CCNA2 CCNB1 CCNB2 CCNE1 CCNE2 CCNF CCNI CCR10 CCR4 CCR5 CCR7 CCSER2 CCT2 CD2AP CD38 CD46 CD5 CD58 CD70 CDC123 CDC20 CDC25A CDC25C CDC42EP3 CDC45 CDC6 CDCA2 CDCA3 CDCA5 CDCA7 CDCA8 CDH4 CDK1 CDK2AP1 CDK2AP2 CDKN1B CDKN2C CDKN3 CDT1 CENPA CENPE CENPF CENPH CENPL CENPM CENPN CENPO CENPP CENPU CENPW CENPX CEP55 CFL1 CFP CGGBP1 CHAF1A CHCHD1 CHCHD2 CHCHD5 CHD7 CHEK1 CHIC2 CHIT1 CHSY3 CHTF18 CIAO2A CIP2A CIT CKAP2 CKAP2L CKAP5 CKS1B CKS2 CLEC2B CLSPN CLTA CMC2 CMPK1 CNIH1 CNIH4 CNTNAP2 COA3 COG1 COMMD1 COPE COQ2 COTL1 COX17 COX20 COX6B1 COX7B COX8A COXFA4 CPAP CPSF2 CR1 CRELD2 CRLF3 CRY1 CTSC CTSH CXCL13 CXCR3 CXCR5 CXXC5 CYC1 CYCS CYTH1 D2HGDH DBI DCK DCPS DCTN3 DCTPP1 DCUN1D5 DDX11 DDX60 DECR1 DEFA1B DEK DEPDC1 DEPDC1B DERL1 DGKA DHFR DHRS3 DIAPH3 DIP2A DIP2C DLGAP5 DMAC1 DNAAF11 DNAJC1 DNAJC9 DNMT1 DPCD DPM2 DPP3 DRG1 DSCC1 DTD2 DTL DTYMK DUSP5 DUT DYNC2I2 DYNLL1 DYRK2 E2F1 E2F2 E2F7 E2F8 EBNA1BP2 EBPL ECT2 EDARADD EED EEF1A1 EEF1G EEF2 EHBP1L1 EIF3F EIF3G EIF3H EIF3K EIF4A1 EIF4B ELOC ELP6 EMC9 EME1 ENO1 ENO2 EPB41 ERC1 ERCC6L ERH ESCO2 ESD ESPL1 ETV3 EXO1 EXOSC8 EZH2 FAAP24 FABP5 FADS1 FAM111B FAM3C FAM89B FANCI FANCL FAS FBL FBXO5 FCHO1 FCMR FDPS FEN1 FHL2 FKBP2 FKBP3 FN1 FOXM1 FOXN3 GALT GAPDH GATA3 GDE1 GEN1 GFOD1 GINS1 GINS2 GINS4 GLA GLCE GLG1 GMNN GMPPB GNG5 GNL3L GPC2 GPHN GPRASP2 GPSM2 GRAP GRIN3B GSTP1 GTF2H5 GTF3C6 GTSE1 GYPC GZMA GZMB GZMK H1-10 H1-3 H1-5 H2AC14 H2AJ H2AX H2AZ1 H2BC12 H2BC9 H6PD HASPIN HAT1 HAUS4 HAVCR2 HBQ1 HDGF HELLS HERC5 HINT2 HIRIP3 HJURP HMGB1 HMGB2 HMGB3 HMGN2 HMGN5 HMMR HNRNPA2B1 HNRNPA3 HNRNPAB HNRNPC HNRNPD HNRNPU HSBP1 HSP90AA1 HSPA1A HSPA9 HSPD1 HSPE1 HYPK IAH1 IDH2 IFI16 IFI27 IFI44 IFI44L IFI6 IFNG IFNGR2 IGSF8 IL10 IL12RB1 IL12RB2 IL17RA IL6R INCENP INF2 IPO5 IRF4 IRF8 ISG15 ITGA5 ITGB3BP ITPR2 JAZF1 JPT1 KDM6A KDM7A KIF11 KIF14 KIF15 KIF18A KIF18B KIF20A KIF20B KIF22 KIF23 KIF2C KIF4A KIFC1 KLC1 KLF3 KLHL24 KLRC1 KNL1 KNSTRN KNTC1 KPNA2 LAG3 LAGE3 LAMTOR2 LAP3 LARP7 LCN2 LDAF1 LDHA LDLRAP1 LIG1 LIN54 LMNB1 LMNB2 LMO4 LPXN LRP10 LRR1 LRRC42 LRRFIP1 LSM2 LSM3 LSM5 LSM6 LSM7 LSM8 LTB LTF LY96 MAD2L1 MAGOH MAGOHB MALT1 MAML3 MAN2B1 MANF MAPRE1 MAU2 MB MBP MCM10 MCM2 MCM3 MCM4 MCM5 MCM6 MCM7 MCRIP2 MCTS1 MDH1 MDH2 MELK MIF MIS18BP1 MKI67 MLEC MMP9 MMS22L MND1 MNS1 MPC1 MPDU1 MPP7 MRPL1 MRPL12 MRPL13 MRPL19 MRPL20 MRPL22 MRPL27 MRPL28 MRPL34 MRPL35 MRPL4 MRPL41 MRPL42 MRPL51 MRPL54 MRPL57 MRPS14 MRPS18C MRPS22 MRPS23 MSRB3 MT1E MT1M MT2A MTCH2 MTFR2 MTHFD1 MTHFD2 MTURN MTX2 MX1 MX2 MXD3 MYBL2 MYCBP MYCBP2 MYL6 MYL6B MYO1F MZB1 MZT1 NAA50 NABP2 NASP NCALD NCAPD2 NCAPD3 NCAPG NCAPG2 NCAPH NCAPH2 NCOA3 NCOA4 NDC80 NDRG1 NDUFA1 NDUFA12 NDUFA2 NDUFA5 NDUFA6 NDUFAF3 NDUFB2 NDUFB3 NDUFB4 NDUFB5 NDUFB6 NDUFB7 NDUFB8 NDUFC1 NDUFC2 NDUFS6 NDUFS7 NDUFS8 NDUFV2 NEDD8 NEIL3 NEK2 NFATC2 NFKBIB NFKBIZ NHP2 NME1 NMI NOP10 NOP53 NR3C1 NRAS NRM NSD2 NSG1 NT5DC2 NUCKS1 NUDC NUDT1 NUDT2 NUDT21 NUF2 NUP37 NUSAP1 OAS2 OASL ODC1 OIP5 OPA3 OPTN ORC1 ORC6 OXCT1 P2RY8 PABPC1 PABPC4 PARK7 PARPBP PBK PCBP2 PCLAF PCMTD2 PCNA PDCD4 PDE7A PDE8B PDIA6 PDZD8 PELO PFN1 PGAM1 PGLYRP1 PGM2 PGM2L1 PHB1 PHF1 PHF19 PHF5A PHPT1 PIDD1 PIF1 PIGT PIN1 PKM PKMYT1 PLAC8 PLCL1 PLEKHA1 PLK1 PMVK PNMA1 PNP PNRC1 POC1A POLA1 POLA2 POLD2 POLD3 POLE POLE2 POLQ POLR2G POLR3K POMP POP5 PPIA PPIF PPIL1 PPIL3 PPM1G PPP1CA PPP1R10 PRC1 PRDX1 PRDX3 PRDX6 PRELID1 PRF1 PRIM1 PRIM2 PRPS2 PRR11 PRR13 PSAT1 PSMA1 PSMA2 PSMA3 PSMA4 PSMA5 PSMA6 PSMA7 PSMB1 PSMB10 PSMB2 PSMB3 PSMB6 PSMB8 PSMB9 PSMC2 PSMC3 PSMC3IP PSMD11 PSMD8 PSME2 PSMG2 PTGER4 PTMS PTPN7 PTTG1 PXMP4 PYCARD RAB11A RAB8A RABL3 RACGAP1 RACK1 RAD21 RAD51 RAD51AP1 RAD51C RAD54B RAD54L RALGAPA2 RAN RANBP1 RBBP4 RBBP7 RBL2 RBM8A RBX1 RC3H1 RCAN3 RCC2 RDM1 RECQL4 REEP4 RER1 RETREG1 RFC3 RFC4 RFC5 RFTN1 RHEB RHNO1 RNASEH2A RNASEH2B RNASEH2C RNF19A RPA3 RPL10 RPL10A RPL18 RPL26L1 RPL4 RPL5 RPL6 RPL8 RPS11 RPS19BP1 RPS27L RPS3 RPS4X RPS5 RRM1 RRM2 RSBN1 RSRP1 RTRAF S100A8 S100A9 S1PR1 SAC3D1 SACK1D SAE1 SAR1A SASS6 SDF2L1 SEC61B SEC61G SELENOT SEM1 SENP6 SEPTIN11 SEPTIN9 SERPINB1 SERPINB9 SET SETD5 SF3B6 SFPQ SGO1 SGO2 SH2B3 SH2D1A SH2D2A SHCBP1 SHISAL2A SIDT2 SIKE1 SIT1 SIVA1 SKA1 SKA2 SKA3 SLAMF6 SLAMF7 SLBP SLC16A13 SLC25A10 SLC25A19 SLC25A20 SLC25A5 SLC29A1 SLC35B1 SMARCD2 SMC1A SMC2 SMC3 SMC4 SMC6 SMIM8 SMS SNRNP25 SNRPA SNRPB SNRPC SNRPD1 SNRPD2 SNRPD3 SNRPE SNRPF SNRPG SNTB1 SNU13 SNX8 SOCS3 SORBS1 SP100 SPAG5 SPARC SPATS2L SPC24 SPC25 SPCS3 SPDL1 SPINT2 SPOPL SPP1 SPSB3 SPTSSA SRI SRP19 SRP9 SRPRB SRSF2 SRSF3 SRSF9 SSNA1 SSR3 SSRP1 ST3GAL1 ST6GAL1 STMN1 STX4 SULF2 SUMO2 SUMO3 SUPT4H1 SVOPL TACC3 TBC1D17 TCF19 TCP1 TEDC2 TEX30 TFDP1 TIAM1 TICRR TIMM17A TIMM8B TK1 TLK1 TMEM123 TMEM126A TMEM14A TMEM231 TMEM63A TMEM70 TMPO TMSB15B TMX1 TNFRSF18 TNFRSF25 TOMM5 TOP2A TOPBP1 TP63 TPI1 TPM3 TPM4 TPRKB TPT1 TPX2 TRAIP TRAPPC1 TRAPPC3 TRAPPC4 TRAPPC6A TRERF1 TRIB2 TRIP13 TRNAU1AP TROAP TSLIG1 TSPAN31 TTK TUBA1B TUBB TUBB4B TUBG1 TUBGCP4 TXN TXNDC17 TYMS U2AF1 UBASH3B UBE2A UBE2C UBE2L3 UBE2N UBE2S UBE2T UBXN6 UCK2 UHRF1 UNG UPP1 UQCRC1 UQCRQ USP1 USP18 UXT VAT1 VDAC1 VDAC3 VMA21 VRK1 VSIG1 VSIR WDHD1 WDR1 WDR62 XPO1 XRCC5 YARS1 YWHAE ZBTB32 ZC3H12B ZC3H7A ZC3HAV1 ZDHHC12 ZFP62 ZGRF1 ZNF207 ZNF287 ZNF593 ZNHIT3 ZWILCH ZWINT
